Gene lists read by software from the paper's tables and supplementary files (Rummagene). Names were converted to human gene symbols, whatever the organism studied; row order is not kept.

Genes (402): CCDC185, CLDN10, SPTBN4, KLF10, EGF, HEMK1, SRRM3, NFATC3, MAPRE1, METTL24, ROR1, C3orf62, TREML1, DGKG, ACKR5, DTX3, LIMS1, KCNK5, VWA5A, FBXO31, FAM135A, SH3BP4, PRDM15, DOCK2, ARHGAP24, KLHL14, RNF150, BCAN, DPYS, THSD7A, KRT32, WNT3, PCDHB16, TYMP, PCDHAC1, NIPBL, GCSAML, ARHGAP18, TRIO, TCN1, ARMH1, TTLL2, RIMS1, HEXB, RTN2, PCSK6, WDFY4, OBSL1, CEACAM7, ACVR1, ADAMTS14, PLB1, DCDC2C, CRTAC1, SLC35A1, ARHGEF10, CACNA1B, EBF2, CBFA2T3, PARVB, FAM194C, CCDC18, DACH1, ZNF275, SMARCA1, CCDC106, GLYATL1, FGF13, BTD, CHAC2, TBC1D8, TPH2, ABCC9, ACOT8, SAPCD1, NPY5R, HIPK2, RP1L1, OLFML3, IGF2R, PCDHA6, ANKRD33B, FSD1L, MB, CREB3L2, IL36A, LAS1L, SLC9D1, XPO5, KIF17, MSL3, NPR3, GP6, FAM13B, F2RL3, KCTD20, CSNK1A1L, CDK14, COL9A3, RGS9, TPM3, RRAGB, F12, RAB32, B4GALNT4, LACTBL1, ZNF215, KIF5A, MMP26, SIAE, FLT1, CD9, HDAC9, CACNB2, RAB4A, SOCS2, ZNF454, SETD6, HJURP, GPM6A, MBNL2, LRRTM2, CIROZ, WNK2, CSMD2, FAM24B, SEMA3A, OIP5, ZSWIM9, RAMP1, DGKH, FURIN, FHAD1, EPO, MROH1, FILIP1L, METTL16, SYTL4, EIF4G3, AK8, HCN1, NINL, RNF166, PIWIL4, RAB27B, SLC27A1, SPEF2, MPC2, NCOR2, COL4A4, GLIS2, ZNF567, MSN, CAMK2A, FAM171A2, METTL6, SLC2A5, SPIRE1, MYB, FUT9, ITGB1BP1, CROT, ITGA2B, FGF14, SIRPD, DPP10, LRRC2, VSTM5, TMEM45A, CSTL1, MTOR, INF2, EMC6, GID8, HBEGF, HRH4, CTTN, SLC24A3, BTBD9, DENND5B, BICD2, KIRREL1, ATP7B, TBC1D22A, HSD3B7, APPL2, BCL11A, PDZD2, PLEKHM3, RAB8A, LY6G6F, PAX6, UVSSA, CHST10, TIMM17B, OR10Z1, UGT1A6, FAR2, SLC7A4, NPPA, PHF20L1, E2F1, SLC7A14, WDR87, FBXL2, MYCBP2, PCCA, TMEM82, MAGOHB, CAMK2D, ASIC2, ZBED4, C1QL4, LRRC37B, MYO1D, PEG10, NTRK3, LHX4, INHBA, SORCS3, TDRD1, RGS5, RAD51D, TACC2, GON4L, CEP128, EPHX2, BCAR3, PRSS37, CPED1, CCRL2, TERF1, MAP3K13, PLAGL1, CCL21, SEC63, KRT84, LYPD1, SCUBE1, SACK1G, GNAT1, TSLIG3B, YWHAH, KALRN, TPPP3, HMMR, PHKA1, FBXL17, CHIT1, ANTXR2, RALGAPB, LARP1B, ITIH2, GGA2, ZNF112, SSH3, ZNF284, FOSL1, TMEM182, OSBPL5, HYI, RASAL3, TNFRSF13C, LAMTOR2, LRRC34, LAG3, AASDH, MAGI2, ROR2, RSPH1, TMEM108, DNAJC11, ASIC4, KIF2A, CEMIP, EPHA5, NAT9, FRS3, FMOD, MGAT4D, ZC3H12D, NSUN4, PKD2, RETN, SMYD1, GNAO1, EFHB, MOB3C, YTHDF2, UPF1, BEAN1, CFAP46, RRP9, GAS2L1, CTNNBIP1, LEPR, SIPA1L1, INPP5D, NOL4L, IL17B, CNTN4, ETV1, ESYT3, GAB4, PAX9, KCTD9, INTS4, SMG8, SPINT2, MUC21, CALD1, PLSCR2, SFMBT1, TEAD3, HIRA, VPS35, WASHC2C, PCOLCE2, PXN, ZNF431, BPIFB3, PPARG, SERPINA4, NRSN1, AKAP13, RHOBTB1, GARIN1A, SLC16A3, OR10J1, GAREM1, KLF6, PBK, FAM234A, PPM1H, IL19, SBNO1, CLEC11A, HCN3, CLEC1B, LHFPL6, PRKG1, BPI, ISM1, KLHL40, CACYBP, ALG1, KRT13, C17orf67, NCAPG, TCOF1, C2CD2L, SPPL2B, AMPD3, GRIK3, CRAMP1, COG2, PTGS1, SETBP1, LTBP3, SYN2, ADGRG5, PMP22, ST8SIA2, GFM2, CCDC167, FAAP20, NSF, CCDC50, MOCS1, PDIA5, GJB3, PLS3, PPP1R13B, FCER2, WDR5B, HCLS1, FOXO6, RIF1, KDM6B, TRPM4, WFDC1, DMRTA2, VAT1L, C14orf39, CRYM, PATL2, ICMT, CHRAC1, ATP9B, CETP, TTC7B, NUDCD2, ZNF705G, AAR2, GBP7, ELFN2, LAMTOR1, ARHGAP44, ZFYVE28, UCP1, DYNC1LI1, SYNDIG1
Column: 41440_2025_2164_MOESM5_ESM.xlsx-3_8_list_of_a1_and_a2-Unnamed_10

Genes (708): KLHL28, HNRNPH1, CAMK2A, DNAAF5, RPL29, MGAT4C, AVL9, AGRP, CEP76, DBNL, FCN3, RPS10, RASSF7, PDE11A, ALOX15, PLXNB3, PIGQ, ZMYM5, RPL34, NADSYN1, KIF17, FRMD4A, AFAP1L1, EBF3, RABGEF1, UHRF1, FLVCR1, ZNF48, PARD6B, SH2D2A, SLC22A12, GABARAP, ZNF529, SEZ6L2, CACNA2D2, EPHX2, ADGRE5, ZNF487, SPATA21, RMI2, AQP3, CPNE2, ATP1A4, CLRN1, CDIPT, OXR1, DALRD3, CDHR3, OR4B1, FAAP20, ZNF814, ABHD11, OR7D4, MPV17, ZNF585B, ATP5F1D, SNRPE, DAB2IP, FKBP6, TSPEAR, CACNA1I, MIPOL1, SUN1, YIPF4, BLCAP, MFNG, GSG1, CCDC172, HAS1, ARL8B, ACADSB, SPINT2, MAMSTR, ABLIM1, YIF1B, PDPK1, RBBP4, CHKB, BPIFA3, NDUFB2, WDR82, PCMT1, TMX4, FMO1, MEGF11, SLC15A4, KLHDC4, TPPP, IL6ST, CFAP46, CD276, ECE1, DEAF1, PDK1, HPCAL1, OR2L13, GLIS2, ERBB2, FABP3, CDC42SE1, MAPT, ESYT3, GPR179, PPP2R2B, INSYN2B, NSUN5, EMC3, DCXR, SIRT7, FRMPD2, HAVCR1, PRKAR1B, OR2H2, ZKSCAN2, NBEAL2, PAX9, ATAD3C, WBP1, JPT2, CLYBL, CYB561A3, MYO10, DPF1, C3orf52, CASP14, LIPN, RPL23, TMEM240, THADA, SNX29, ADARB2, CHPF2, SYT6, USP2, APEH, ZNF335, ASCL4, LHX9, PRPF19, HOMER1, SNCAIP, DSCAM, LPAR2, HAPLN3, THOC2, ERC2, PDE7A, RACK1, CIITA, LDLRAP1, SLC16A9, SCNN1D, EFCAB11, FBLN1, MPPE1, MPZL1, PROKR1, ADORA2A, TRIP12, KRTAP4-8, TMEM120B, CAMSAP2, ZSCAN5B, TSPAN2, EHBP1L1, RNF17, GATA4, SDHC, BFSP1, LRRCC1, COL8A1, UBTD2, VPS18, PRRG3, OSBPL1A, HERC3, TRIM42, LAMTOR1, P2RX5, ANKRD1, TOMM5, NMUR1, SMPD3, GPRC5B, MYADM, ZNF438, FBXL7, MAP2K2, MPL, FBXL13, ELFN2, TMEM64, SIT1, ZFP64, KAT7, MUC3A, TZMP1, ZNF213, PAOX, ZNF485, INF2, TNRC18, CRIP1, NR2E3, SPIN3, KATNB1, ADAMTS19, ST8SIA3, ARHGAP31, UBASH3A, PSMD3, WDFY4, TLDC2, SPEN, CFAP54, CIT, NSD2, HM13, PSRC1, KAZALD1, LRRC2, CARMIL1, PDX1, CPTP, CDC27, LCK, DNAJB11, UQCRB, SMOC2, SIPA1L1, DYNC1LI2, CMKLR1, AS3MT, ARID5B, TULP4, EXPH5, MED12L, RBM41, NRSN1, BSDC1, RUNX1, C17orf67, CELSR3, MAPKBP1, SLC1A3, LAIR2, LRR1, HTR1A, KIRREL1, TRAF6, KCNE5, ZFAT, GLI2, NDUFB6, MTR, STAMBP, GATA6, TPM3, PRPSAP2, ZSCAN1, TNXB, KLK7, RALYL, ASCL5, C1orf167, RAB40C, FAM216B, BACH2, SYT12, SLC30A3, DAPL1, WWC2, SUSD4, RPL31, COL6A3, PEX11G, CORO2B, TMEM101, TSPAN32, ANO10, MDM4, PIGZ, TUBA1C, ZNF428, TOLLIP, HOXD10, PIAS4, ROR2, DCBLD2, EFL1, ARRDC5, MAPK8IP3, OTOP2, PKHD1L1, OXA1L, RHOH, ETNK1, METRNL, PEX3, ZBED3, ARID1B, CDHR2, TTLL5, FGGY, MRGPRX2, TRPM4, POLR2K, SLC8B1, MROH2A, KCNV1, ZNF354B, CFAP45, RPL28, B3GAT1, AUTS2, TMEM219, MLPH, IL34, SIGLEC9, C3orf80, TPST1, RTP1, CAV2, LAMA1, LYRM4, RP1L1, SHBG, SCMH1, CELF5, UROS, GULP1, UBQLN4, CBFA2T2, PRSS33, USH1G, CEACAM16, PGPEP1, CLMP, PDE4A, SLC9A5, GZMB, NAP1L4, ANKLE1, DEDD2, HDAC11, KCNJ1, EEFSEC, EIF5A, KIFC2, ZMYND15, HSPA1A, PGM1, TP53, MCOLN1, NKAIN4, VPS52, ROBO2, TTF2, LRRFIP1, COPZ2, GABRE, KNDC1, NKIRAS2, PLEKHB2, FMNL2, MAGIX, SARNP, ARHGAP42, TCF15, ROM1, LAPTM5, RNF41, JKAMP, FAAP100, TULP3, ZDHHC7, UTP20, NUTF2, NDUFAF2, CRYBG3, KALRN, IQGAP1, DGAT2, CLEC1A, CRHBP, PREB, TP53I13, NPHP4, XKR6, DCHS2, SYT3, SERINC5, GZMH, OSBPL6, EEF2, GIMAP5, TRPS1, AHNAK, HPN, PLP2, BICC1, PRRG4, DOCK2, NCOR2, CRACR2A, MC1R, CDKL2, OR12D3, AFDN, SIRT3, ZFAND2B, GABRR3, MUS81, SGSM3, SYNJ2, PDHA2, STMN3, MRPS7, RCC2, TTC7A, ZNF185, CSPG5, GPS1, FGF19, CALHM6, BRI3, ZGRF1, CEP152, PDIA5, DYNLRB1, ADAMTSL1, POLA1, TXLNB, SPTBN1, PLEKHM2, EHBP1, SIM1, TRPM3, IDH3A, MMAB, ATP8B2, CNTN6, FAM234A, LZTS2, SCRT1, ERCC3, TMEM232, CEP19, NR4A2, CKS1B, NGRN, PLEKHA7, RUNX3, SOD3, CEP128, TNFRSF11B, FXYD1, RIMBP2, RNF39, CTNNBIP1, MT1X, DIDO1, NCR1, NCAM1, CNR2, PBLD, KXD1, UXS1, PALLD, CTSA, SLC37A1, VAT1L, MYOZ3, INPP5D, EIF2S2, C6orf132, PLB1, ABLIM2, DRAXIN, DNASE2, ZNF512, ZACN, CDK8, CHRNA10, GNAS, CGNL1, ZNF347, GABARAPL1, TIAL1, COL5A1, C3orf85, CRYBG2, ZP4, CPLX1, KGD4, NPTN, CLXN, IL1RAPL1, RAPH1, ZFPL1, CTBP2, EVX2, PIF1, PODXL, CPT1C, DNAL4, ERI2, FAM149B1, MAS1L, TMEM245, MAP3K8, NPM2, CRACR2B, ERMARD, CNKSR2, SYTL2, TBX4, ARMH1, GHRHR, FBXO31, LARP4, OR2C3, MBP, USP37, EXTL3, GABBR1, EBP, ZFHX3, SLC35D4, CDC42EP3, MLC1, VDR, RAVER1, RAG2, TMEM63C, PAX1, FAM227B, KLHL36, NDST4, SLC7A6, POU6F2, WFDC3, MEX3B, MUC17, MIEF2, SORCS3, PIBF1, DIAPH1, VSIG8, FTL, NRIP3, EML1, ZFP82, HMBOX1, CNTNAP3B, FOXL1, RIMS3, RNF130, CCDC43, ADGRG1, SLC22A2, LAMTOR4, KATNBL1, RAB1B, NLRC5, MGAT4B, CDH4, HMGN1, ANKRD30BL, LRRC15, MUC5AC, TM4SF1, DAP, KCTD1, EXTL1, F2R, AUP1, TNIK, SPEG, SH2B1, GALR2, PSTPIP2, FCRLB, SORBS1, EFNB1, AGAP3, VPS51, PRF1, MYLK2, AGAP1, ANKRD55, HTRA1, MLX, TAS1R3, KCNQ2, SHROOM3, RFX2, PHF21B, FOXE3, DXO, FHIT, PTGES2, OTX2, ATXN1, SGK2, MCM9, PPP6R1, CPLX2, TBXT, LAMB1, VAMP8, TCEAL2, SPESP1, UBE2I, TRIM46, ABCB9, HOPX, SFRP1, NSMCE1, DHX57, CCL19, ZNF629, PKP4, CMTM7, NKTR, TMUB2, PCCA, CCNJL, C14orf132, DLC1, ERGIC3, ANGPTL5, SLC35A3, MAMLD1, REC114, NISCH, ELF2, OTUB1, TBX15, SPON2, LLGL2, KCNK12, ZFAND4, SREBF1, USP43, ACSS2, FOS, ZNF385D, BIN3, EYA1, HEMK1, EID2B, SH3BP4, ADCY4, GARIN5A, SHC1, TKFC, PLEKHG6, ZFTRAF1, SUSD2, ARNT2, MYO6, PLEKHG3, HLA-DMA, GRID1, CFAP74, ZNF451, RELL2, SHTN1, ZNF274, ST8SIA4, GGT1, TJP3, BHLHE22, FGF4, MIB2, SGSH, SCAMP2, EYA3, CDH2, KCTD3, ASPSCR1, KCNC1, BPIFA2, KLRD1, BCAR1, AGPAT4, ATP2A3, TUBB, TFPI, SLC1A7, ANTXR2, WASF2, FBXO48, LSM2, PRLR, TMEM229B, STK11, POLR1A, FAM135B, TRMT13, CLCN6, UQCC3, XPO6, PAN3, NOSIP, MGAT4D, ITGA6
Column: 41440_2025_2164_MOESM5_ESM.xlsx-3_8_list_of_a1_and_a2-Hypertension_130_80

Genes (237): PIGV, TEC, TFAP2D, KCNQ5, FANCI, WT1, ADARB2, SLC6A2, ACACA, PHLDB1, GRIK1, SDHC, SLC37A1, FOXL2NB, SPTB, PBX1, XRRA1, FILIP1L, TMEM235, C1QTNF2, DNAJC19, NDUFS1, PSMG2, DNPH1, PJA2, PPP1R13L, CCDC121, PTCH1, MAPDA, RIPK4, LYZL4, ADCY5, MCAM, ELF3, COMMD5, FOXO6, DSE, CDC42BPG, TTF2, TMTC1, PURG, SLMAP, ITM2C, IER3, EPHX2, SLC43A1, RBM33, CLPP, DAB2IP, EFHB, FNDC1, MAP3K5, SORCS3, PDE3A, GNG13, SPECC1L, KRT33B, SCRN3, MATN1, CDC42EP3, ARMC2, PLCH1, KCNK13, ANKRD44, TRMT10A, APTX, ROR1, RNF216, SPAG5, SCYL3, PRSS27, TM4SF20, ESAM, ARHGAP26, RTCA, SHROOM3, TYMS, OR51G1, TDRD6, CDC14B, TP53TG5, KTI12, HACE1, PRDM16, NELL2, OR5D16, ERMAP, STIM1, ZFP64, ARHGAP28, NEDD4L, CFAP65, PLEKHB1, MCF2L2, NPAS3, IGDCC3, CRTAC1, MROH8, MELK, MT1F, SLC22A9, ESYT3, GRIK4, GRM8, STXBP4, CDADC1, ASPG, MSANTD3, TCF20, NOL4L, CEP72, PUSL1, LAMB2, TXNDC11, APOB, PCK1, PANX1, MYO16, HMSD, ISLR, TMIGD2, CACNG2, ACOT11, RANBP17, OSBPL2, GRM1, ERV3-1, NIPBL, TPCN2, NET1, PLEKHA5, GAMT, TIGD2, CNTN5, NPAS1, DMGDH, MEPE, FFAR4, ADH1A, CLDN10, TMEM234, CASS4, UBXN1, CXCL1, GRIP2, SGPP2, FEV, RAD54L, AGO3, NEUROG1, RALGAPB, DAB2, SATB2, KCNJ11, PROSER2, C14orf132, NEXN, SH3YL1, HOXB5, CHD3, HMCN1, C7orf33, ABAT, VAPA, YAE1, ELN, SERPINB11, VSTM2A, KCNS3, SLC19A1, FGF6, GFM2, AVPR1A, SLC68A1, THADA, GNAS, RSPH1, ABHD13, UBR2, OPLAH, CLCN4, SLC16A9, SNRNP40, KCNK12, PXMP2, HPSE2, B9D2, MUC6, PDLIM5, TRABD2A, PRC1, ZNF703, MIPEP, BORCS8-MEF2B, SYP, HFE, RUBCNL, CACNA1A, PCDH10, SMDT1, GARNL3, SH3BP5L, OR2L13, PAAF1, PCNA, RPL28, RECQL4, MME, CITED1, AKAP1, EXD3, PHF20L1, SKA3, CAMSAP1, LEF1, MTCL3, VRTN, CPQ, WDFY4, ATP6V0A1, PLEKHH1, SPESP1, FSD1L, PGM1, CEP85L, CHRDL2, HIVEP2, AGO4, PROC, DHH, UBE2A, FBXO43, SPTBN1, MEIOC, HIP1, PRDM15, NSD1
Column: 41440_2025_2164_MOESM5_ESM.xlsx-3_8_list_of_a1_and_a2-Unnamed_13

Genes (123): SNRPN, CBX2, ARHGAP32, CAPZB, SETD3, SHISA9, PTTG1IP, CGREF1, WIPF1, SUPT3H, THBS1, BEST4, SH3BGRL3, NFKBIL1, ZNF48, SIRT7, CD84, CTNNA3, GLT8D1, PDLIM7, IL4R, HOXD11, BRD3, PTP4A2, KMT2A, CDK5, EDN3, SLC12A5, CTHRC1, KIF19, PER3, CLSTN2, AFDN, GMDS, POU2AF1, SLC38A6, NEURL2, MYH9, RGS7BP, MPRIP, CCDC190, SIRPB1, TXNL4B, RAP1GAP, ATP6V1B1, HERC2, PEX6, URB2, ABHD12B, RPN1, SCPEP1, ZNF710, ADAMTS7, MAP4, WT1, RBL1, PIGZ, SNAP47, FANCI, SERF2, SLC9A3, DUOXA1, CCSER1, ADGRL2, TRIQK, ZNF584, PRDM15, SH3BP4, HM13, TMEM235, SLC35F3, POU5F1, CFAP46, PLEKHG4B, RNF183, TSEN54, UACA, SLC2A11, KIRREL3, GLIS3, CATSPERQ, LRRIQ3, DDI2, PCSK6, KMT2E, KCNC4, TCEA2, SCRN3, C2orf92, C14orf119, TF, CLCN7, SELENOV, ETV1, ADGRF3, PLSCR2, COLEC10, CYP19A1, HNRNPH1, WDR70, SORCS1, DAAM2, BUB1B, UNC13D, LRRC46, SPATA6, NRIP1, CNN1, KCNMB4, PIGM, COG5, ZNF551, HDGFL2, RMP64, VGLL4, FLNA, C20orf96, ACKR3, L3MBTL2, CAMTA1, DSC3, COBL, LIF
Column: 41440_2025_2164_MOESM5_ESM.xlsx-4_4_lists_of_b-Incident

Genes (172): ZSWIM4, HTRA1, RACK1, INPP5A, DCAKD, CPN2, CRIP1, ITSN2, RAB40C, DDX39A, PAG1, STAC2, CTSA, JAK3, LCK, PTGS1, AMPH, PRKG1, TYK2, TUBB1, P2RX5, MEIS2, MAP4, UXT, MAPKAPK3, CAMK2A, BANP, MYLK, MAMSTR, ZNF185, MLXIP, SYT3, LGALS2, FGFR2, MYADM, GPSM1, NAP1L4, SLC4A8, MIA2, FCRL1, RFX2, FRY, MRGPRX2, GIMAP5, NRXN1, CEP95, PSEN2, SMG7, OXR1, FGF1, TRABD2A, TTC9C, RPL29, PLAC9, PSMD8, COL14A1, ZFC3H1, ARHGEF2, FAAP20, BRAT1, PSMG2, IL6ST, CAMK2D, CLEC19A, ATM, WWC2, EPHA7, MDH1B, DEGS2, CUX1, HCRTR1, TMC8, VPS53, RPS2, NRG2, USP20, MAST1, VPS13B, SCAND3, MYH14, SLC38A2, RAG2, SCAPER, ANKRD27, MAP7D2, TSPAN31, FOXL1, ADAT1, PICALM, PPP2R2A, LOXL3, ACOXL, SERINC5, EBF1, RER1, PIGC, MUS81, AFF3, INPP4B, SLC20A2, MTNR1A, GABARAP, AGFG1, RPUSD1, CHKB, PDE4D, PRCD, TPM2, METTL23, FOSB, ATF3, S1PR3, FCMR, ANKRD28, CCND3, MCF2L, CGNL1, CD72, RABEP2, GTF3C3, CD2, HHLA2, SFMBT2, SGSM2, BRD3, COPG2, ARHGEF7, DUOXA1, VPS51, GNB1, ZNF217, SLC9A5, PILRA, NPM3, IKZF1, TBC1D4, SUPV3L1, LARGE1, CCDC142, COL18A1, MYO3B, ZNF451, EFCAB11, FBXL13, IPCEF1, CACNA1I, LTBP3, AAK1, PCDH1, MAN1B1, ATP5F1A, DGKA, HAPLN3, DLK1, RNF130, PLP2, TNFRSF25, PACSIN1, WNK1, CLCN6, P2RX1, C17orf67, MYF6, NAA16, TUBB, KMT2A, PPARG, SIRT2, ATXN10, CERS6, FOXR1, ATP5F1B
Column: 41440_2025_2164_MOESM5_ESM.xlsx-4_4_lists_of_b-Systolic; 41440_2025_2164_MOESM5_ESM.xlsx-6_Node_Degree-Systolic

Genes (215): DDHD2, ABLIM2, AGPAT4, SOX13, CFP, KMT2A, GNAS, ARHGAP42, DGKA, RER1, CFLAR, NDUFV3, RNF167, PPP2R2D, MLF2, CHKB, DEAF1, AUP1, VEZF1, MSANTD1, SLC35E2B, TRIP12, SHROOM3, PNRC1, AQR, RPS18, SLC26A2, PDS5A, ST6GAL2, TECR, PGD, PPP4C, OTUB1, NADSYN1, GAK, SP5, METTL23, ZNF568, CMKLR1, C3orf80, AHNAK, SSNA1, BUB3, EPHA7, SPEG, ASZ1, GABARAP, HMG20B, ACSS3, PARP4, PTPRZ1, TUBB, MUS81, SLC8B1, F7, GRAMD1B, ABHD3, PCP4L1, HDHD3, CACNG1, FXR2, FMNL2, KCTD14, ACTB, STIM1, SLC39A3, TPM3, TPPP, KCTD1, OTOP3, CLEC19A, PRMT2, TCL1A, LRPAP1, CD2BP2, KLF13, GPD1, DGAT2, IMPA2, OSBPL9, RPS6KB1, ILK, LDAH, DCDC1, KDELR1, ISG20L2, WNK1, ZNF625, BICC1, DPYSL4, TTC9C, TMEM229B, PPP1CA, CENPL, CCNY, TMBIM1, RNF130, DALRD3, PIR, ANKRD17, EDEM1, ZFPL1, SLC5A12, CYTH4, CBX5, ZNF292, CAPZB, NGRN, NDE1, TDRD3, NPTN, NRXN1, RHOG, TRAPPC1, SNX31, ASAP1, RBM33, TUBB1, RIMS3, ARPC1B, RNF41, CCDC142, ZMIZ1, SNTG1, TYW1, EXOC3, MOB2, PLAU, USP32, TENM3, ZNF790, SLC4A8, PHC2, ANGPT2, PPP2R2A, OSR1, DAB2IP, MAGEB6, ZFAT, TNRC18, LUC7L3, ATF3, PLB1, CCDC88B, SIRT2, CRIP1, SGSM2, SUN1, ATF6B, LMO4, HERC2, SLC6A2, CC2D1B, SH3BP2, LGALS2, CSNK2B, FAAP20, PRKAR2B, LSM2, PRKCB, MLX, SLC44A2, PRELID1, DPYSL2, SCAND3, TUBA1C, UBE2L3, HS6ST1, NCAM1, MPG, CAMSAP2, TRIM15, ATAT1, RABGAP1L, NAA10, ARHGAP23, TMUB2, MPDU1, MTUS1, CHRM2, VPS52, PDE4D, HTRA2, BBIP1, PDE4DIP, MEIS2, PCDH1, TUBA4A, CCDC33, PDE4A, MSRB1, CD82, BAIAP2, DECR1, NKAIN4, CFL1, PANX2, RUFY1, TMEM201, FBXL13, SDHA, TMCC1, CNST, CPT1C, RASGEF1B, PHF23, SCARA5, MGMT, SNX29, C10orf143, CPED1, IFNGR2, SLC15A4, TRIM40, THRB
Column: 41440_2025_2164_MOESM5_ESM.xlsx-4_4_lists_of_b-Diastolic; 41440_2025_2164_MOESM5_ESM.xlsx-6_Node_Degree-Diastolic

Genes (29): ATP9B, C17orf67, MMP26, EPHA5, CACNA1B, ANTXR2, CFAP46, FBXL2, FBXO31, XPO5, APPL2, GLIS2, SEMA3A, ZFYVE28, MGAT4D, NRSN1, KALRN, TBC1D22A, DCDC2C, LHX4, ESYT3, FAM135A, ZBED4, KDM6B, NOL4L, C2CD2L, ELFN2, BTD, CAMK2D
Column: 41440_2025_2164_MOESM5_ESM.xlsx-4_4_lists_of_b-Hypertension_140_90; 41440_2025_2164_MOESM5_ESM.xlsx-6_Node_Degree-Hypertension_meassured

Genes (22): C14orf132, ESYT3, TTF2, SORCS3, SPTBN1, EPHX2, ZFP64, PGM1, ADARB2, RPL28, CDC42EP3, SDHC, WDFY4, OR2L13, GNAS, KCNK12, THADA, SHROOM3, SPESP1, SLC16A9, SLC37A1, DAB2IP
Column: 41440_2025_2164_MOESM5_ESM.xlsx-4_4_lists_of_b-Hypertension_130_80

Genes (33): L3MBTL2, ACKR3, HDGFL2, TCEA2, BUB1B, PRDM15, FLNA, ETV1, ZNF551, NRIP1, MAP4, MYH9, BRD3, WDR70, KMT2E, SETD3, SUPT3H, RPN1, WT1, CBX2, UACA, POU5F1, POU2AF1, HERC2, KMT2A, SIRT7, PER3, FANCI, RNF183, ZNF710, ZNF48, HNRNPH1, SPATA6
Column: 41440_2025_2164_MOESM5_ESM.xlsx-6_Node_Degree-Incident_Discordant

Genes (1406): TMEM240, TUBG2, SORCS3, TSHZ1, SH2D2A, MEGF11, TCEAL9, EVX2, TRAF6, UBL4A, RPL23, CDK8, SORBS1, FAM81A, FCN3, MANBAL, BICC1, MYBPC1, JKAMP, KCNV1, SRA1, SUGT1, RPP38, TIGD2, SNRPD2, PRDM11, TGFBR3L, ZDHHC12, PIGQ, ULBP1, VDR, TPRX1, UBE2I, DDX11, CPS1, COL5A1, ETDB, NT5E, PRLR, ASCL4, SEPTIN6, CD84, LAMA1, MAP4, GABRE, PCMT1, TNXB, ASCL5, GABRQ, PRAMEF14, TRIM46, FAM163B, FAM149B1, RAB7B, F8A2, ZNF48, GNAS, ZNF101, HMCN2, NEXN, MAP3K8, AMOT, NPM2, RPL7L1, OR51G2, XKR6, POSTN, TRIM27, PDE4A, OR1Q1, ROBO2, CDH2, IAH1, PSPN, TMEM229B, CRIP1, NRSN1, SAG, PGK2, MUC3A, PLXNB3, CDHR2, GALNT12, STMN3, TAF1L, RGS4, FBLN1, PSTPIP2, BCAR1, FHIT, MFNG, SBK3, PDE7A, CCDC43, FBXL2, ZNF727, RBCK1, KRT83, RIMBP2, SARNP, ANKRD36C, ACOD1, DSCAM, ME1, PIAS4, LOC101060445, ADAM30, USP17L1, C7orf33, ZNF471, SGSH, FMNL2, EYA1, FGGY, VIP, TTC7A, NELL2, USP40, C6orf132, SPINK5, LAIR2, GREB1L, WDR83OS, TAF5, TRPM6, PCCA, ZNF34, LTAP1, ATP8B2, PIF1, CLRN1, TTLL13, CLCN6, LRR1, SCMH1, PDE3A, GABRR3, SLC6A2, CYC1, C16orf46, MARCKSL1, STK11, ACOXL, DRAXIN, CD276, EIF2B3, TBC1D20, SYNJ2, GOLGA1, TEF, SLC35D4, FBXL7, CIMIP2A, UBQLN4, LGALS2, MAS1L, RAG2, LOC102724197, INS, GABARAPL1, USP43, SMPD3, TULP3, NUTM2A, TMEM139, VAT1L, NOTCH2NLB, ZACN, AADAC, CTBP2, TBX4, SMG1, LPA, SYTL2, DALRD3, NLRC5, EIF2S2, ZNF383, THPO, ASCL2, PSKH2, KLHL23, MLANA, TSPAN2, CRACR2A, REG1A, RBMY1F, ARL8B, OR7C2, CFC1, NUTM2G, NDUFB6, PAX9, FAAP20, KLHDC4, GP1BA, GGT1, FANCG, SLC8B1, KIF19, MAGIX, MPZL1, HOXD12, HOXD10, ROM1, POU6F2, INPP5J, GHR, SERAC1, HEMK1, TWF2, RPS10, NKTR, C10orf67, SPINT2, RNF130, PCDH11Y, DKK4, FBLL1, TRPS1, H2BC5, DEF6, FAM216B, EPB41L4A, NUTF2, ADPRHL1, CCNP, OR4D6, EFCAB11, OR2C3, ZNF487, ATP1A4, MPV17, HTR1A, LIF, CDC42EP3, ASPSCR1, FAM227B, CLMP, DVL3, LSM2, PRKAR1B, COL20A1, TMEM63A, ARSD, JPH2, GARIN5A, HMBOX1, SMC1A, ZNF274, PARD6B, CD209, INMT, SLC14A2, ZNF616, BEST4, FAAP100, CNTLN, EPPK1, KYAT1, KCNE5, SHBG, TBX21, PLEKHA7, AVL9, TMEM54, RIMS1, DLC1, SPIN3, EXTL3, SGK2, RSU1, NLRP5, ELF2, LRCH1, SPR, SIM1, SHCBP1, MUC17, ZNF335, IHH, ANKRD36, KLK7, ZNF319, OR8S1, CYB561A3, PDPK1, NPTN, TRIM14, CDKL2, ZNF814, BLCAP, MUS81, PIANP, TGM7, ROPN1L, HERC3, SLC9A5, WDR13, TTF2, FABP3, KCNH7, CHCHD2, C1orf21, IDH3A, NKAIN4, GATA4, PALB2, IL6ST, NFKBID, BAP1, RAVER1, RPA4, SPEG, TMOD4, TNF, APEH, H2BC21, EOLA1, MYO6, OR5P2, GNA15, PRRG3, MBD3L2, PMFBP1, SMPD1, PSMD8, LRRC15, NOX4, GBGT1, UTP20, ESYT3, P2RX1, CNOT7, KLHL36, GAPDHS, RPL18A, NDST4, ARMH1, PLSCR3, AUP1, CD40, ZSWIM4, LHX9, RBBP4, NLGN2, PTGER1, ABCC8, NUTM2D, SDHA, TTC14, MCM9, ZNF414, PRPSAP2, HM13, KCNK6, PLEKHG6, DCHS2, SOD3, DHPS, NSUN5, PIP5K1B, TRIP12, DBNL, PREB, DEAF1, CST8, PRSS23, SLC22A12, SREBF1, ERCC6L2, FAM47C, EPOP, SLC37A1, MPL, LETMD1, ATRX, COL6A3, PBOV1, ARRDC5, RGS9, CDIPT, HLA-DMA, AGPAT4, KAT7, ADAM10, OR12D3, CYP2A7, NUAK1, EMC3, TIAL1, MUC19, EFCAB6, CCDC85C, CKS1B, GSC2, GAGE7, TEX38, ZNF385D, ZNF451, CLEC1A, THOC5, SLC9B1, RNF157, FKBP6, SNRPA, ABHD1, HMGN5, LIPN, SIGLEC9, TMEM219, TMEM247, ZSCAN5B, GSDMB, ZNF629, GRID1, KRTAP9-7, SHC1, PEX11G, PGM1, CDH4, HRG, ZNF485, KYNU, MT1X, SURF2, FAM89B, CATSPERH, YPEL1, TAS2R46, GLA, LZTS2, DAP, CFAP54, HSPA5, SULT2B1, ZNF182, MLC1, E2F8, TP53, FGFBP2, CNKSR2, RAB11FIP5, CD86, NOL4L, IL11RA, ANKLE1, MAP2K2, C14orf132, NECTIN4, EHBP1, ATXN1, ZNF396, CAPRIN2, TULP4, IL18BP, ARHGAP31, CCZ1B, TCEAL6, ERC2, OR51I1, ASAP3, GFY, LRRC4C, CDC42SE1, CEACAM16, ZNF674, ZNF726, BOLA2, C3orf85, RETN, SCRT1, ZNF438, GLIS2, ECE1, COX6C, DNAAF5, MKS1, NAP1L4, MIEF2, ZMYND15, RPS2, KIF9, NEUROG1, LYAR, CARMIL1, VEZF1, FAM111A, ARNT2, ACRV1, INSYN2B, C16orf78, COL8A1, SYT6, PARD6G, YIF1B, MUC5AC, YIF1A, WDR82, NMUR1, DCXR, TRAPPC6A, NDUFAF2, LAPTM5, IL24, SNRPE, GHRH, PKP4, OR7D4, ST8SIA3, LIMS3, HAPLN3, RPL28, RBM15B, TMEM63C, MGAT4D, MIGA1, PBLD, MAD2L1, CEP19, DNAH5, ABLIM1, MAP3K20, KGD4, KCNN4, CTSA, PSEN2, NPEPL1, TAS1R3, SCRN3, PTH2R, RUNX1, TIRAP, TNRC18, GLG1, VPREB1, MATN3, HPCAL1, S1PR5, ZBTB47, KDM6B, ZNF541, VAMP8, RASL10A, DYNLRB1, CAV2, RCC2, PDK1, SIT1, TXLNB, NGRN, TLE7, APBB1, CORO2B, FOS, B3GAT1, PDE4DIP, PPP2R3B, HOXA5, ATP5F1D, CYBC1, PMS2, AZGP1, MGAT4C, PLCB4, SLC15A4, RTP1, NHERF4, AFAP1L1, HOGA1, HSPA1A, LINGO2, QRFP, CENPW, ZFAND2B, SUN5, SNRPD1, ZFP82, EID2B, RPL34, HOXD1, CATSPERZ, ABLIM2, OPALIN, TSPOAP1, RP1L1, ZNF512, ORC6, ENDOV, BSDC1, MAP3K13, PAPLN, DYNLT3, MED19, LPAR2, GHRHR, RTKN2, PLA2G7, ETNK1, NBPF15, TULP1, UQCC3, POLR2K, KALRN, CLEC19A, GRAP, MED12L, H2BC10, CHRNA10, ITGA6, TTC4, RNF39, RCL1, B3GALT6, ABO, OTOP2, GPS1, C6, MTURN, CD180, BCORL1, HLCS, KRT40, IGSF6, UBE3B, CYP4Z1, CMKLR1, DISC1, SMIM7, RABGEF1, BRI3, CFAP45, H2BC4, CTNNBIP1, ZBED3, DEFB1, MTR, MLF1, IL2, KIAA2013, TMEM232, DDHD2, HOXA10, TFG, RER1, FBXO31, SCAMP2, EXOC7, CPNE2, FRMD4A, FMO1, LRRC2, NNAT, TRPM4, SLC1A3, TPM3, SLC7A6, MVB12B, ACKR5, SERPINB13, SUSD2, SYT3, ZFAT, OST4, NPHP4, IFNGR2, TEKT2, ZMAT1, MYLK2, NRAS, KATNB1, MAL, SUSD4, GLYCTK, CNOT2, KIR2DS4, UFSP2, KNDC1, LRRFIP1, KDM4A, RASSF7, IGSF8, PLP2, POLA1, TMUB2, KIR2DS2, UHRF1, DNASE2, TNFRSF18, SLC12A8, ARHGEF40, MGAT4B, TAFA4, H2BC14, ZNF705A, KLRD1, PDE11A, RAB11FIP2, ELK1, TMEM117, GOLGA7, SCN7A, CGNL1, AGAP3, AFDN, HDAC11, NOX1, DISP2, CBFA2T2, SLC5A5, ANKRD30BL, MMP24, INF2, LAMB1, FLT3LG, ZSCAN1, PUDP, SPPL3, EOMES, GZMA, GULP1, KLHL28, CACNG4, MYOZ3, FZD4, TMX4, PRSS37, C1orf167, PALLD, GNPDA1, GOLGA6L7, ABCB9, KCTD3, PRAMEF22, ZNF672, GZMB, CYB5R3, RNF17, DCBLD2, COBL, BACH2, MRGPRX1, NPIPB9, ATP2A3, OR4B1, ARID5B, PIGS, SLC39A1, MIB2, P2RY13, RNF41, SPAG8, BPIFA2, KRT71, OR8B2, IQCM, CCL19, EFCAB13, TMEM64, ACSS3, RMI2, OR1L6, DEDD2, IFT80, AFP, EML1, GIGYF2, CHCHD7, ANKRD13B, ZGRF1, ACAA2, ARID1B, PPIF, GABARAP, POLR1A, POTEM, DNAJC1, ANTXR2, OR2H2, MLX, ZNF177, FBXL13, ZSWIM9, OLIG1, HNRNPH1, IL1RAPL1, REC114, GBA2, LRCH3, CXADR, CELF5, P2RX5, HSD17B2, CIBAR2, FADS3, LAMTOR4, FAM209A, BCO2, CRNN, WBP1, AMZ2, TZMP1, CACNA1I, UQCRB, ADGRL4, COPZ2, MAMLD1, ZFHX3, STK25, CTAG2, TMEM245, CASP14, EXPH5, ZNF585B, PLEKHG3, OR2D3, SIRT3, TMEM254, C2CD4B, SPTSSB, DCANP1, PRAMEF15, PSG6, ACADSB, TJP3, KRTAP10-11, METRNL, PDX1, WDR73, SLC1A7, GCDH, NR2E3, PCDH1, MIA3, KNL1, NSMCE1, GPRIN2, CGN, FHL2, DPF1, MEX3B, CNTNAP3B, LDLRAP1, TES, ALDH2, COMTD1, ARHGAP5, KCNJ1, EPHA3, SYT2, PLEKHB2, CALHM6, MBD5, GPRC5B, GABBR1, SH3BP4, PABPC1L2B, ADORA2A, ERBB2, AGRP, TRHR, MAGEB17, NPY4R, MPPE1, SLC16A9, GZMH, DNAJB11, TOLLIP, GRPR, TAFA5, AREG, STAMBP, HOPX, UACA, MORN3, KBTBD8, THOC2, SEZ6L2, HAS1, GAST, UBE2J2, SGSM2, SNCAIP, OSBPL6, OTULIN, CRYBG3, TP53I13, SBSN, TEX51, SERF1B, USPL1, SCHIP1, RIMS3, CDHR4, ZFP57, MBP, RNF103, EXTL1, OTX2, PIBF1, CCNJL, TMEM203, TMEM120B, NCR1, TKFC, ERCC3, CARD16, PRR15L, MEIS3, P3R3URF, SYP, MC1R, ZNF428, TTLL5, VANGL1, DEFB130A, C8A, MYADM, USP37, ADGRE5, UBASH3A, FGF4, GNAT2, AHNAK, LLGL2, SCNN1D, FLVCR1, DUSP23, PLAAT3, RHOH, MOBP, TRMT13, SLC17A8, TDRD10, CFAP68, MMAB, FTL, FBXW10, DCAF4L2, CEP76, CDC27, LRP10, CXorf49, NARF, OR2T8, ABCC10, ZNF888, GPR179, NSD2, ZNF213, ZNF358, SV2A, EFL1, ZP4, FXYD1, CNTNAP4, ADARB2, CPTP, PHF24, EYA3, GADD45G, TBX15, DCAF13, MCOLN1, SPTBN1, PHF21B, TOMM5, ADAMTS20, ARF1, BEAN1, NDUFB11, NCOR2, UROS, ATP5F1B, NCAM1, ZNF667, CDHR3, IQGAP1, CHPF2, DGAT2, UBTD2, BBS1, FSCB, ZNF347, AGAP9, LCK, USH1G, DAO, TPST1, TMEM182, TUBB, VAMP3, UTP4, KIF17, TFPI, FRMPD2, SLC7A14, LEP, GSG1, PRPF19, BTBD16, JAKMIP2, CELSR3, FAM227A, ENOSF1, FAM156A, RELL2, FASLG, PEX3, HTRA1, MRPL21, KCNC1, RUNX3, TEX101, LRRC17, CAMSAP2, GPAT2, ZFP64, PAOX, CAMK2A, USP2, CELA3A, IL34, SSNA1, TBXT, CHST9, C3orf52, ITIH6, FAM234A, SIPA1L1, ARHGAP9, S100A8, OTUD6B, CSPG5, NR4A2, NADSYN1, MYO10, SPEN, ERGIC3, MAGEC1, EHBP1L1, SMOC2, CEMP1, C17orf67, PROP1, BAGE, FRRS1L, ADCY4, TNIK, SNAP91, FCMR, LOC400499, WASF2, MED22, WDR54, PSMD3, CD3E, ZNF700, PSMD5, TWIST2, CPT1C, VPS51, SDHC, LYRM4, SPATA2L, KIR2DL4, SLC30A3, BACE1, ZNF705G, MAMDC2, PPP2R2B, WDFY4, RNASE6, OR7G1, NISCH, ZDHHC7, ROR2, VSIG8, DAPL1, AUTS2, CRYBB2, ALG1L2, MINDY2, LOC100996701, GIMAP5, ELFN2, CD53, PKHD1L1, BMS1, THEM4, RALYL, KAZALD1, CRHBP, EFNB1, SGSM3, FAM120A, MAGEB5, WFDC3, VPS18, GCKR, OR6Q1, ZNF91, WDR91, ZNF804B, PRF1, DIDO1, DYNC1LI2, CIT, ADGRG1, ZFPL1, CFAP74, FFAR2, ZNF880, USP25, GAL3ST1, DRC11, KIFC2, CCDC172, KCNK12, ZFTRAF1, BIN3, RPL36A, NPIPB12, FOXRED2, H2BC3, ZMYM5, CHST13, TSPAN32, ADAMTSL1, BHLHE22, GALR2, CACNA2D2, RPEL1, APOA1, SSMEM1, CFAP46, CRCP, PDIA5, RGP1, EREG, MAPKBP1, CBLC, YIPF4, KRTAP10-1, PSRC1, DNAJB5, SNX29, DMC1, SERGEF, DHX57, MRPS7, BPIFA3, NOSIP, CEP128, H2BC12, KIRREL1, LAMTOR1, UXS1, MFAP4, DPPA5, DNAL4, MAPT, AS3MT, CEP78, RAB1B, TCP11X2, RPL29, ZFAND4, TRIM42, ZNF354B, GRID2IP, PIGZ, CLXN, TLDC2, CTAG1A, TICAM1, TMEM121B, SRSF5, FEV, NDUFB2, CFAP298-TCP10L, EPB41L3, ANGPTL5, ZNF717, DGCR6L, H2BC8, SYT12, NRK, MARVELD2, TMEM101, IRAK1, SUN1, HAVCR1, TSSK4, SMAD7, GRIA1, NSUN6, CXCL6, PRSS33, PGPEP1, MROH2A, CHRNA9, KLK10, H4C7, SERINC5, RTCA, CLYBL, UMOD, ARHGAP42, SCN8A, RPL31, OR2AG1, FAM135B, OR13G1, NKIRAS2, PIP4P1, PAN3, LRRCC1, TSEN15, HPN, VPS52, OSBPL1A, PROKR1, OXA1L, MAPK8IP3, DPYSL5, CRYBG2, ITGAX, OR10R2, PTGES2, RFX2, SLC22A2, CNTNAP3, MDM4, EBP, PRRG4, PDHA2, SFRP1, CNTN6, ERMARD, POLR2J, ZNF821, ASB14, CSAG1, LARP4, ACSS2, CBR3, RACK1, STX4, LDAH, OR51B5, BBLN, MIPOL1, CEP152, THADA, RAB40C, DTNBP1, MLPH, GAS2L2, MAGEB10, CDH5, SERPINB12, GJB4, CIITA, NPIPB15, KRTAP24-1, WTIP, MRGPRX2, MYB, EEFSEC, SLC35A3, CCDC180, ZNF559, CHKB, ATAD3C, TSPEAR, SIRT7, SLC25A6, SPATA6, SPATA21, AQP3, PLEKHM2, SHTN1, PKDREJ, GATA6, HSPBAP1, FCRLB, TRAT1, DAB2IP, HAUS5, HCK, RBP7, GLI2, PLB1, AKAP12, PODXL, SPRY1, DPP7, KATNBL1, CD2, C3orf80, ANO5, FGA, POLDIP3, ANKRD55, EFCAB12, ERI2, SPESP1, OTUB1, CNR2, ZNF695, KXD1, WWC2, JPT2, OR1J2, OXR1, DNAH9, PRSS57, EIF5A, ADAT3, DIAPH1, LYPD4, PAX1, SKA1, KRTAP4-8, CPLX1, RAC2, ZNF185, MAST2, DISP1, RBM41, TRPC4, INPP5D, SYPL2, NAA10, ZNF529, EPHX2, MAP6D1, KCNQ2, CPLX2, ADAMTS19, OSCP1, KLF6, EEF2, AIF1L, FOXL1, KCTD1, THNSL1, PPP1R13B, ANKRD1, ZC3H12C, TADA2A, TPPP, HMGN1, TRPM3, ZKSCAN2, CABP4, TM4SF1, ARPC4, TNFRSF11B, FGF19, SPON2, AK7, ST8SIA4, TCEAL2, SHROOM3, RAPH1, TTC17, GALT, CRACR2B, SMO, CKAP4, MAMSTR, NBEAL2, HOMER1, F2R, LUC7L3, DUOXA1, FBXO48, ABHD11, EBF3, CYP21A2, TUBB4B, AGAP1, ALOX15, DXO, RTL5, FOSB, ANO10, ZSWIM3, OR2L13, IL36R, PPP6R1, LCT, SH2B1, CMTM7, TUBA1C, GRINA, KPNB1, NRIP3, FOXE3, XPO6, DOCK2, TCF15, BFSP1, CNTROB
Column: 41440_2025_2164_MOESM6_ESM.xlsx-17_TWAS_H_130_80_Individual-GeneSymbol

Genes (403): PPP1R13L, DCAF5, CRB3, TTF2, SLC16A9, SLC6A2, SERPINB11, HOXB5, DAPL1, CDC42EP3, CTHRC1, PLEKHA5, FEV, PXMP2, PROC, MEPE, PLEKHB1, NEXN, VMA12, MTCL3, GAMT, DNPH1, AKAP1, PGM1, CXCL10, IER3, MYO16, PRDM15, MUC6, CCDC83, GJB4, CHD3, SPZ1, TCF20, CYP2J2, APTX, KCNJ11, HFE, TLCD4, MRPL36, MROH8, AGO3, GRM1, CCDC54, SLC43A1, FAM186B, C7orf33, ELF3, CCDC126, MIPEP, PTCH1, SEPTIN2, DET1, RPL28, SLC37A1, ARHGAP28, PAAF1, PDLIM5, CCDC187, CASS4, TSPYL2, DSE, COMMD5, SCRN3, DCD, WNK1, ADCY5, SPAG5, TEC, PJA2, GNG13, NDUFS1, ODAD2, NPAS3, VRTN, TFAP2D, FOXO6, ARHGAP26, RUBCNL, CEACAM21, LGI1, CHRNA2, GRM8, SH3BP5L, RIPK4, CAMSAP1, SERPINE3, RECQL4, ERV3-1, VSTM5, ASIC5, SATB2, FCER1A, FAM162B, MRPL19, PLA2G4C, RYBP, TAS2R31, PUSL1, CXCL1, ANPEP, ATP8B1, NALF2, POSTN, TRDN, FFAR4, LY6G6C, ASXL3, CCDC25, NSD1, WDR12, CPQ, ANKRD44, ELAPOR1, TRIM63, ASPG, ZFP64, PRSS27, RNASE4, ADARB2, SLC22A9, ZNF215, NIPBL, C1QTNF2, STIM1, ISLR, SYNGR2, SLC4A5, SDC3, FSIP2, PCK1, MME, FANCI, SMIM10L2A, ADH1A, RSPH1, GRIK4, MEAF6, ABCC6, SERF1B, PTH2R, NEDD4L, CDADC1, SPESP1, FBXO43, CNTN5, PPP1R14C, THADA, KCNK12, PIGV, SERPINA3, GPR137C, PBX1, PCDH10, MKS1, CD40LG, PPP1R21, CHRDL2, UBR2, TPCN2, CIDEC, CCNB1, TNFRSF18, NPAS1, STXBP4, DHRSX, MTHFD2L, MAL, STEAP2, EPPIN, SDHC, DEF8, PURG, ASCC3, SULT1C3, PSMG2, SH3YL1, CCDC121, EPCIP, MSANTD3, GPR32, SLC30A2, OSBPL2, PADI4, RANBP17, RABL2A, CDC14B, YAE1, CACNA1A, TDRD6, GNAS, NIPAL2, PLXDC2, LLGL1, SPECC1L, SCYL3, HIP1, SMDT1, KCNK18, MCF2L2, ACACA, CCER2, IGDCC3, LYZL4, TMEM235, MCM6, LAMC2, MYH6, MEIOC, PANX1, VAPA, MAPDA, CRTAC1, SPNS2, GAB4, MCAM, TMTC1, RCVRN, TNFRSF12A, KRT33B, OR2T34, LHFPL3, EXD3, HAPLN3, CASP8, CITED1, WT1, NOL4L, KCNS3, ABHD13, ACOT11, CACNG2, OR51G1, TBC1D3B, ATP6V0A1, SPTB, MEMO1, TAS2R38, MAP3K5, RAD51AP2, SLC19A1, ZNF703, METTL8, APOB, OR4S1, TIGD2, MCUR1, DAB2IP, HMSD, UBE2A, PLCH1, SHROOM3, TXNDC11, ESAM, RALGAPB, CLCN4, TRMT10A, UNC13C, SLC25A34, C14orf132, RPEL1, CHAC2, NPL, SKA3, GRIP2, PMCH, DUSP23, B9D2, CEP85L, NET1, LEF1, KIT, OR2L13, MB, ARMC2, RAD54L, LEP, SYP, PGBD5, CTAG2, SOST, XRRA1, KTI12, EDAR, TRABD2A, PROSER2, LAMC3, TYMS, SLC68A1, SPCS3, PDE3A, PLCB1, FGF6, DNAH12, CAPRIN2, KCNQ5, HACE1, EPHX2, CTAG1A, ALMS1, TP53TG5, NAALAD2, PHF20L1, HMCN1, PHLDB1, BORCS8-MEF2B, SNRNP40, MATN1, CENPI, KICS2, KANK1, RBM33, NEUROG1, SPTBN1, SRFBP1, DHH, MT1F, SLMAP, MELK, HSD17B3, EFHB, POLR1B, CEP72, CYSLTR2, AVPR1A, PHF14, ENAH, CFAP65, ITM2C, AGO4, ERMAP, CLDN10, OPLAH, DMGDH, TRIM17, CDC42BPG, ATRX, CFAP90, RNF216, SCN1A, SORCS3, VSIG10L2, CLPP, FBP2, GRIK1, DNPEP, ZKSCAN4, TM4SF20, PRDM16, SGPP2, KRT38, KLK7, DEDD, NELL2, FNDC1, TMEM234, VSIG1, TEX11, GARNL3, OR5D16, ABRA, HPSE2, WDFY4, DNAJC19, FAM177A1, FILIP1L, GUCY2C, GFM2, FSD1L, KCNK13, VSTM2A, BPIFA2, ABAT, ARL9, PRC1, PFN2, GP1BA, RNASE6, CORO2A, ROR1, FOXL2NB, ESYT3, IQCN, GABRR3, POGLUT1, NECTIN2, STING1, MOB3B, ELN, NANOG, GTF2IRD2B, DAB2, UBXN1, CEP55, TMIGD2, RASSF2, PRG3, PCNA, RTCA, HIVEP2, ODAD1, PLEKHH1, LAMB2
Column: 41440_2025_2164_MOESM6_ESM.xlsx-18_TWAS_H_130_80_Twin_pair-GeneSymbol

Paper: PMC11972964 (part 7 of 7)
